Paper: PMC7315513
Gene lists read by software from the paper's tables and supplementary files (Rummagene). Names were converted to human gene symbols, whatever the organism studied; row order is not kept.

Column: 40478_2020_956_MOESM3_ESM.xlsx-Feuil1-Unnamed_0
Caption: analysis revealed that 26,423 genes were expressed in at least one sample. We found **1**  Additional file 3
Genes (1033): AARS1, ABCA10, ABCA3, ABCA6, ABCA9, ABCD4, ABCF2, ACACA, ACO2, ACOX2, ACSS2, ACSS3, ACTN4, ADAM12, ADAM22, ADAMTS3, ADAMTS5, ADAMTS6, ADCY1, ADGRA3, ADGRB2, ADGRL2, ADH1B, AFAP1L1, AGPAT3, AGTR1, AJAP1, AK7, AK9, AKR1C2, ALAD, ALDH1A3, ALDH3A1, ALDH3A2, ALPK1, ALPK2, AMH, AMZ1, ANGPTL2, ANK2, ANKRD11, ANO10, ANO2, ANTXR2, ANXA2, AP2M1, APCDD1, APELA, APOBEC3F, APOL3, APP, AQP1, AQP9, ARF1, ARFGAP1, ARHGAP20, ARHGAP42, ARHGAP6, ARHGEF3, ARHGEF6, ARL13B, ARL16, ARL6IP5, ARMCX3, ARMCX5, ARPC3, ARPC4, ARPIN-AP3S2, ARRB1, ARSK, ASAP3, ASB1, ASB13, ASPA, ASPHD1, ATG101, ATG14, ATOH8, ATP13A2, ATP2A3, ATP5F1B, ATP5IF1, ATP5PF, ATP5PO, ATP6V0E2, ATP8A1, ATXN10, ATXN7L3, B3GNT5, B4GALT2, BACH1, BAG3, BBS1, BCAR1, BCDIN3D, BCL10, BCL2L11, BDNF, BECN1, BET1L, BKGD, BLVRB, BMPR1A, BNIP3, BOLA3, BORCS7, BRD2, BRD9, BRWD1, BTG3, BTN3A1, BTN3A2, BUD23, BUD31, C11orf24, C1GALT1, C1QBP, C1R, C1S, C21orf91, C2CD2, C3, C3orf70, C5, C6orf120, C6orf62, C8orf44-SGK3, C8orf82, CALR, CAP1, CAPNS1, CASP3, CAVIN3, CBR1, CCDC102B, CCDC120, CCDC69, CCDC74B, CCDC80, CCDC9, CCN1, CCT6A, CD151, CD34, CD46, CD74, CD82, CDC37, CDC42SE1, CDH24, CDH4, CDK15, CDKL2, CEP19, CEP290, CERK, CFAP298, CFAP410, CFB, CFH, CFL1, CGNL1, CH25H, CHIC2, CHKB, CHLSN, CHMP1A, CHMP2A, CHODL, CHPF2, CHSY3, CIC, CIITA, CILP, CIPC, CITED2, CLCA2, CLCN3, CLCN6, CLEC12A, CLEC12B, CMKLR1, CNKSR2, CNOT7, CNPY2, CNTLN, COL14A1, COL21A1, COL24A1, COL5A3, COL6A1, COL6A2, COL6A6, COMMD1, COPG1, COPS4, COPS6, COQ10A, COQ8A, CORO1C, COTL1, COX8A, CPB1, CPE, CPEB1, CPT1B, CPZ, CREB3, CREBL2, CRELD2, CRIM1, CRYZL1, CSMD2, CSRNP1, CSTB, CTIF, CTSD, CTSH, CTSO, CXCL1, CXCL8, CYB5R5, CYBRD1, CYP2U1, CYRIA, CYYR1, DAB2IP, DAPK3, DAZAP1, DBI, DBN1, DCN, DDAH1, DDX21, DDX39B, DEAF1, DENR, DGKH, DHCR7, DHFR2, DHX58, DIP2A, DISP1, DKC1, DLC1, DLX2, DNAH7, DNAJB11, DNAJC28, DNAJC7, DNTTIP2, DOK6, DPH2, DPH6, DPY19L2, DRG1, DTD1, DTNA, DTWD2, DUSP1, DVL2, DYNC1I2, DYNC2H1, DYNC2LI1, DYRK1A, DYRK2, DZIP1, E2F5, EBNA1BP2, ECE2, EDA2R, EFHB, EFHC2, EFNB1, EFNB2, EFTUD2, EGR1, EGR3, EIF3I, EIF4A1, EIF4A2, EIF5A, EIF6, ELK1, ELL2, ELOA, ELOVL1, ELP4, EMC1, EMC4, EMG1, ENAH, ENO1, ENTREP3, EPB41, EPB41L5, EPHB1, EPHB4, EPN1, EPRS1, ERAP1, ERF, ERG28, ETFB, ETS1, EXPH5, EXT1, EZR, F3, FAABTP, FABP3, FADS1, FADS2, FAM117A, FAM13A, FAM156A, FAM167A, FAM3C, FARS2, FASN, FAXDC2, FBLN1, FBXO10, FBXO31, FCRLA, FCRLB, FDFT1, FDPS, FGF2, FH, FHAD1, FHL2, FIBCD1, FIBP, FILIP1L, FIS1, FKBP1A, FKBP1B, FLI1, FLNA, FLNC, FLRT3, FMN1, FMO1, FN3K, FNIP1, FOLR1, FOSB, FOXP2, FRMD4A, FRRS1, FTSJ1, FUBP1, FXYD1, FYTTD1, FZD5, G6PC3, GABPA, GABPB1, GALK2, GALNT10, GALNT2, GAR1, GATD3, GCNT1, GET1, GFPT1, GLCCI1, GLI3, GLIPR1, GNAI2, GNAS, GNB2, GOSR1, GPAT2, GPD1L, GPM6B, GPRASP3, GRK6, GRSF1, GSTM2, GTF2F2, GTF2IRD2B, GUCY1B1, GYS1, H3-3A, HARS1, HAUS4, HDGF, HEMK2, HERC2, HERC6, HGF, HGS, HIF1A, HIVEP2, HLA-B, HLA-DRA, HLA-DRB1, HLCS, HLX, HMGB1, HMGCR, HMGCS1, HMGN2, HNMT, HNRNPA2B1, HNRNPAB, HNRNPH1, HNRNPK, HNRNPL, HNRNPM, HNRNPU, HOXD1, HPRT1, HS2ST1, HSD17B7, HSPB1, HTR2B, ID1, ID3, IDH1, IDI1, IER2, IER3, IFFO2, IFI44, IFI6, IFNAR1, IFNAR2, IGDCC4, IGF2BP2, IGFBP2, IGFBP3, IGSF10, IL10RB, IL11, IL16, IL17D, IL17RD, IL21R, IL34, IL4I1, IL6R, IL6ST, IL7, IMP4, IMPA1, IMPA2, IMPDH1, INHBB, INPPL1, IPPK, IQCJ-SCHIP1, ISM1, ITGA1, ITGA2, ITGA3, ITPKB, ITSN1, JADE1, JAM2, JMJD6, KARS1, KBTBD3, KCNJ8, KCNMB2, KCTD7, KIF27, KLF16, KLF7, KLHL21, KPNB1, KRT18, KRT19, KRTAP2-3, KTN1, LAMA2, LDAF1, LDLR, LIG3, LIMS1, LMAN2, LPIN1, LRFN5, LRIG3, LRRC32, LRRC59, LRRC8B, LRRFIP1, LRRN4CL, LSAMP, LSS, LTN1, LTV1, LVRN, LYNX1, LYST, MACIR, MAGED1, MAGED2, MAGI2, MALL, MAN2B1, MAP3K3, MAP3K5, MAP7, MAP7D3, MAPK12, MAPK6, MAPKAPK5, MARCHF4, MATCAP2, MB21D2, MBNL2, MBOAT7, MBP, MCM3AP, ME3, MED8, MEIS1, MET, MFAP3L, MFAP4, MICAL2, MICOS10-NBL1, MICOS13, MID1IP1, MIDN, MINDY1, MITF, MKKS, MMAB, MMP12, MMP19, MMP24, MMP27, MMP3, MOK, MORC3, MORF4L2, MPP3, MPP4, MRFAP1, MRPL16, MRPL23, MRPL34, MRPS22, MRPS6, MSMO1, MSN, MTA2, MTHFD1L, MTHFR, MTMR2, MTRF1L, MVD, MVK, MX1, MX2, MYBL1, MYCBP, MYH9, MYL12B, MYLIP, MYO1C, MYO1H, MZT2B, NAA10, NAA20, NAB2, NCAM2, NCOA7, NDEL1, NDST1, NDUFB10, NDUFB8, NDUFS2, NDUFS5, NDUFV3, NECAP2, NEO1, NFXL1, NHLRC3, NHP2, NMD3, NME4, NOC2L, NOCT, NPAS1, NR1H3, NR4A1, NRAS, NRBP1, NREP, NRG1, NRN1, NSUN2, NT5M, NTRK2, NUAK2, NUCLEOLIN, NUP88, NUTF2, OAS1, ODC1, OLFML2A, OLFML2B, OMA1, ORMDL2, OSGEPL1, OTUB1, OTUD5, OXA1L, OXCT1, P2RX5, P4HB, PACS1, PALB2, PANK1, PARD6G, PARK7, PARVB, PAXBP1, PCBD1, PCBP4, PCNT, PCSK9, PCYT2, PDAP1, PDE1C, PDGFD, PDGFRL, PDHA1, PDIA3, PDK3, PDPR, PDXK, PEDS1-UBE2V1, PER1, PEX10, PEX11A, PGF, PGM2, PHACTR2, PHF13, PHF7, PHKA1, PHKG1, PHLDB1, PIAS3, PICALM, PIGS, PITRM1, PKD1L2, PKN3, PLA2G12A, PLA2R1, PLAAT4, PLBD1, PLBD2, PLCL1, PLEKHH2, PLK3, PLPP3, PLPP4, PLTP, PLXDC1, PMM2, PMPCA, PNMA8B, PNPLA2, PNRC2, PODN, POLD4, POLDIP2, POLR2A, PPARGC1B, PPDPF, PPIB, PPL, PPP1CA, PPP1R12A, PPP1R3B, PPP1R9A, PPP2R1A, PPP4R1, PPRC1, PRCC, PRDM15, PRDM8, PRDX5, PRELP, PRMT1, PRMT2, PROSER2, PRPF31, PRXL2A, PSAP, PSG4, PSMB6, PSMG1, PTBP1, PTBP3, PTGES, PTGES2, PTGFR, PTGFRN, PTMS, PTPN1, PTPN14, PTPN3, PTPRB, PTPRU, PURA, PURG, PVR, PWP2, PWWP2B, QPRT, RAB11FIP2, RAB1B, RAB27B, RAB3B, RAB42, RABAC1, RABL2A, RAD23B, RADX, RALGPS1, RANBP3L, RASD1, RASL12, RASSF4, RAVER2, RBM3, RBM4, RBM43, RBMXL1, RBP1, REPIN1, RESF1, RETREG1, RFLNB, RFTN2, RGS4, RHOA, RHOB, RHOC, RIC8A, RIPK4, RIPOR3, RMI2, RNF144A, RNF157, RNF169, RNPEP, ROBO2, RORA, RPN1, RPN2, RRP1, RRP1B, RRS1, RSAD1, RSPO4, RSU1, RTF2, RUSC2, SACK1G, SAMD11, SAMHD1, SAP30L, SATB1, SC5D, SCAF1, SCAF4, SCARB1, SCD, SCPEP1, SCRN3, SDCBP, SDE2, SEC13, SEC14L5, SEC24D, SEC31A, SEC61A1, SEC61B, SEC61G, SEH1L, SELENBP1, SELENOM, SELPLG, SEMA3C, SEMA3E, SEMA3F, SEMA4D, SEMA6D, SEMA7A, SERPINB7, SERPINE1, SERPINF1, SERTAD1, SETD4, SF3B4, SFPQ, SFR1, SGCE, SH3BP5L, SH3RF1, SH3RF3, SHC1, SHISAL1, SHROOM3, SLC11A2, SLC16A3, SLC17A5, SLC22A4, SLC25A22, SLC25A23, SLC25A36, SLC25A46, SLC2A1, SLC2A10, SLC2A12, SLC35A2, SLC35B1, SLC38A2, SLC39A7, SLC39A8, SLC40A1, SLC43A1, SLC44A2, SLC46A3, SLC4A4, SLC5A3, SLC66A2, SLC6A15, SLC7A1, SLC8A1, SLCO3A1, SLCO4C1, SLFN12, SMARCA4, SMIM10L2B, SMOC2, SMS, SNAI1, SNAI2, SNAPC1, SNF8, SNRPB, SNU13, SNX17, SNX32, SOD1, SOD2, SOD3, SOS1, SP9, SPARC, SPATA13, SPDL1, SPHK1, SPRYD3, SPTLC3, SQLE, SQOR, SREBF1, SREBF2, SRGAP3, SRPRA, SRSF3, SRSF7, SRSF9, SSH1, SSR2, SSR3, ST13, ST8SIA1, STAT5A, STIMATE, STK17B, STK26, STMN2, STON1, STT3A, STXBP2, SUGT1, SUN1, SURF4, SWT1, SYDE1, SYNE3, SYNGR1, SYNJ1, TAF15, TAF1A, TAF5L, TAF8, TAF9, TAFA2, TAMALIN, TAX1BP3, TBC1D17, TBC1D8, TBCB, TBL2, TCEAL7, TCN2, TCTA, TEC, TENT5B, TET3, TFAP4, TFE3, TGFB1, TGFBI, THAP11, THAP2, THBS2, THBS4, TIMP2, TIPARP, TKFC, TKT, TM7SF2, TMED9, TMEFF1, TMEM116, TMEM135, TMEM170A, TMEM170B, TMEM176A, TMEM185B, TMEM208, TMEM214, TMEM253, TMEM50B, TMSB10, TMT1A, TNFAIP6, TNFRSF12A, TNFRSF19, TNFSF10, TNFSF13B, TNFSF9, TNXB, TOX4, TPCN1, TPI1, TPM1, TPMT, TRA2B, TRAF4, TRAPPC10, TRIM47, TRIM68, TRMT11, TRNP1, TRPC4, TSHZ3, TSPAN17, TSPAN31, TSPYL1, TTC21A, TXNDC11, TXNDC16, TXNIP, TYSND1, U2AF2, UAP1, UBE2G2, UBE2V2, UCK2, UQCRH, UQCRQ, USH2A, USP16, USP25, USP51, UTP3, VAMP5, VANGL2, VEGFB, VOPP1, VPS13C, VPS25, VPS26C, VSTM4, WBP1L, WDR17, WDR19, WDR20, WIZ, WNK4, WNT16, WWC3, XPNPEP2, XRCC6, YBEY, YBX1, YIF1A, YIF1B, YKT6, YPEL1, ZC3H12A, ZC3H6, ZFP14, ZFP3, ZFP90, ZMAT2, ZMAT3, ZNF106, ZNF214, ZNF219, ZNF232, ZNF281, ZNF284, ZNF385A, ZNF425, ZNF43, ZNF510, ZNF540, ZNF566, ZNF589, ZNF606, ZNF703, ZNHIT1, ZPR1, ZSCAN31, ZYX
